Source: Rummagene, which extracts columns of genes from supplementary tables. Genes are given as human symbols even where the study used another organism, and not in the table's order.

Genes (10): SPP2, CYP1A2, HGFAC, AFM, C9, MBL2, PROZ, F9, C8B, KLKB1
Column: fgene-13-934883.nxml--MCC
Caption: the STRING databas(Figure 4A). The 12 topological methods were employed to screen hub genes (**Table 2**)  Top 10 down-regulated DEGs by using 12 topological analysis methods of CytoHubbaMT1FSLC38A4APOFCETPNAT2LCATCNDP1C7FCN3MT1E

Genes (10): HGFAC, AFM, NAT2, MBL2, PROZ, KLKB1, C9, SPP2, FMO3, F9
Column: fgene-13-934883.nxml--DMNC

Genes (10): F9, CYP2A6, KLKB1, MBL2, CYP1A2, C8B, ALDH8A1, HGFAC, CYP2E1, SPP2
Column: fgene-13-934883.nxml--MNC

Genes (10): KLKB1, SPP2, ALDH8A1, AFM, CYP2E1, F9, C8B, MBL2, CYP1A2, CYP2A6
Column: fgene-13-934883.nxml--Degree

Genes (10): CYP2E1, ALDH8A1, F9, PROZ, KLKB1, SPP2, MBL2, AFM, HGFAC, C8B
Column: fgene-13-934883.nxml--EPC

Genes (10): CYP1A2, C8B, CPS1, SRD5A2, BHMT, HAO2, F9, FMO3, OTC, CYP2A6
Column: fgene-13-934883.nxml--BottleNeck

Genes (10): SPP2, KMO, PROZ, HGFAC, F9, AFM, KLKB1, ALDH8A1, HAO2, C8B
Column: fgene-13-934883.nxml--Eccentricity

Genes (9): CYP2A6, C8B, KLKB1, ALDH8A1, HAO2, AFM, ADH4, F9, CYP2E1
Column: fgene-13-934883.nxml--Closeness

Genes (10): HGFAC, CYP2A6, ALDH8A1, FMO3, KLKB1, C8B, F9, AFM, ADH4, HAO2
Column: fgene-13-934883.nxml--Radiality

Genes (10): HAO2, FMO3, OTC, F9, C8B, CYP2A6, AGXT2, ADH4, ALDH8A1, AFM
Column: fgene-13-934883.nxml--Betweeness; fgene-13-934883.nxml--Stress

Genes (10): MT1E, SLC38A4, FCN3, CNDP1, CETP, MT1F, APOF, C7, NAT2, LCAT
Column: fgene-13-934883.nxml--Clustering

Paper: PMC9845404
